Paper: PMC11515236
Source: Rummagene, which extracts columns of genes from supplementary tables. Genes are given as human symbols even where the study used another organism, and not in the table's order.

Column: 12951_2024_2946_MOESM1_ESM.docx-1-Gene
Genes (6): FAP, GAPDH, IL6, MMP13, MMP3, MMP9
